Gene lists read by software from the paper's tables and supplementary files (Rummagene). Names were converted to human gene symbols, whatever the organism studied; row order is not kept.

Genes (5): ADGRE3 FAIM2 FAM186A TNFRSF11A ZFP64
Column: br-09-02-0123.nxml--Gene
Caption: were significantly associated with the prevalence of CAD in additive and recessive models, respectively (**Table II**)  SNPs significantly (FDR <0.05, approxdf >30) associated with CAD or CIADGRE3ZFP64FAIM2FAM186ALINC00400TNFRSF11A

Paper: PMC6020445
